Paper: PMC12014848
Source: Rummagene, which extracts columns of genes from supplementary tables. Genes are given as human symbols even where the study used another organism, and not in the table's order.

Column: 432_2025_Article_6195.nxml-Table_1-miRNAs
Genes (7): APLN ATG14 BCDIN3D CDK1 JUP PLAG1 YAP1

Column: 432_2025_Article_6195.nxml-Table_1-Levels_in_cancer_cell_lines_compared_with_normal_cell_lines
Genes (13): APLN ATG14 BCDIN3D CCN4 CDK1 FOSL1 FOXK1 JUP NEK2 PLAG1 PRR11 SKI YAP1

Column: 432_2025_Article_6195.nxml-Table_1-Interactions
Genes (8): DCUN1D1 FOSL1 FOXK1 OSBP OTX1 PRR11 SKI TERT
